Paper: PMC13643860
Source: Rummagene, which extracts columns of genes from supplementary tables. Genes are given as human symbols even where the study used another organism, and not in the table's order.

Column: v1.xml-Table_3-Gene
Genes (7): ADSL ADSS1 AMPD1 ATIC GAPDH IMPDH1 PRPS1
